Paper: PMC4947059
Gene lists read by software from the paper's tables and supplementary files (Rummagene). Names were converted to human gene symbols, whatever the organism studied; row order is not kept.

Column: v1.xml-Table_5-Gene
Genes (7): CAV1, FBN1, LMNA, PIK3R1, POLD1, PSMB8, ZMPSTE24
